Paper: PMC10519534
Source: Rummagene, which extracts columns of genes from supplementary tables. Genes are given as human symbols even where the study used another organism, and not in the table's order.

Column: medi-102-e34753-s008.xls-Herb-ingredients-target-disease-name; medi-102-e34753-s008.xls-Herb-ingredients-target-disease-shared_name
Genes (185): GABRA1, NFE2L2, CCNB2, PTGFR, SREBF1, THBD, SOD1, PIK3CG, PRKCZ, PIK3CB, DYRK1A, GJA1, CDK2, SDHAF2, PYGM, MMP3, ADORA3, TGFB1, RAF1, CREBBP, MMP7, ERG, RET, CASP3, ERN1, OGA, TP53, PRKDC, CCL2, SHBG, CDK8, PTGDR, NCF1, FOS, TYRO3, SDHD, SLC6A2, HK1, HPRT1, RUNX2, DRD1, STAT3, ACHE, MTTP, ROS1, CALM2, REN, GABRG2, CYP19A1, HIF1A, BAZ2B, PGR, MMP8, TNF, GABRB2, PPARG, GSR, PIK3R1, CCND1, HSP90AA1, NTRK1, GABRB3, MDM2, CA14, SIGMAR1, TYR, VEGFA, ABAT, FASLG, BRAF, IGF2, DIO1, RUNX1T1, PTPN1, MAPK1, MMP2, SLC6A4, NCOA6, DUOX2, MAPK8, IL10, FUCA1, IL6, CDC7, STAT1, APH1B, PIK3CA, MAPK3, SDHC, BACE1, FLT1, AXL, OAT, F12, TIMP1, FGF1, GSTM1, ADORA1, CA1, PIK3CD, ERBB2, ACP1, JAK2, NUF2, UGT1A1, SPP1, PDE3A, BRD4, INSR, KCNMA1, EIF6, PIM1, TERT, RXRA, FTO, MMP1, TTR, SLC16A1, MYC, CDK5, JAK3, GABRA5, NOS3, CA4, RPS6KA3, IMPDH1, MET, HTT, GABRA3, IMPDH2, SLC6A5, CA6, ALK, ADIPOQ, PON1, RASA1, GBA1, EGFR, PLAT, VCAM1, ALPL, GAPDH, ERBB3, PSEN1, ADORA2A, TNKS, MTOR, AR, FGF2, PTEN, NOS2, FDFT1, ESR1, MMP9, JRK, MAP2K1, CA7, IL1A, ADCY1, BAZ2A, ODC1, MERTK, ICAM1, KDM4C, SCD, KDR, GRK1, LIMK2, PTPN11, MCL1, TYMS, FAS, ESRRG, APP, KIT, IGFBP3, IL1B, IL4, TYMP, PRKCA, DYRK1B, SELE, EGF, RB1, IFNG

Column: medi-102-e34753.nxml--Targets
Caption: After removing the unlinked and locally connected targets, the graph contained 116 nodes and 1**2**  Network nodes characteristic parameters of the top 5 targets according to degree centrality ranking in the protein-protein interactions networksSTAT3PIK3CAPIK3R1MAPK1MAPK3MIPLGSNBFSP1GLI1BGN
Genes (10): MAPK1, BGN, LGSN, GLI1, MIP, PIK3CA, BFSP1, STAT3, MAPK3, PIK3R1

Column: medi-102-e34753-s004.xls-Sheet1-Dizhi_pill; medi-102-e34753-s004.xls-Sheet1-Unnamed_9
Genes (475): CREBBP, GOT1, MAPK3, GSK3B, CYP19A1, SLC29A1, KIT, FUCA1, RAF1, POLB, LCK, TOP2A, ACP1, CA14, PRKCB, NOS3, TLR4, LIMK2, TTR, POR, MT-CO2, ADA, GABRB2, STAT3, PYGM, ACACA, FKBP1A, NAALAD2, IL1B, CDC25A, GABRA5, HSP90AB1, CA7, PLEC, CA1, GABRA2, ERBB2, SREBF2, PSEN1, TP53, CXCR2, CHEK1, NQO2, NMT1, ESR1, NQO1, ACP3, SREBF1, ERG, CASP3, GSTM2, DYRK1A, TYMS, BAZ2B, NCOA6, NTRK1, MAPK14, EGLN1, MAPK1, ALOX5AP, KCNK3, CHRM4, NKX3-1, SLC16A1, CXCL10, ELK1, HIF1A, ADRA1A, MTTP, MMP7, CYP1A2, TNKS, SLC2A4, F2R, OAT, NFKBIA, CYP1A1, PTEN, SRD5A2, RORA, FOS, HEXA, FLT1, PYGL, ALOX15, PRKACA, PARP1, CYP17A1, KDM1A, ADRB1, ADH1C, LTA4H, NR1H3, SERPINE1, FAS, FAAH, ALK, CA13, TOP1, F7, CCNT1, ACAT1, SPP1, ADORA3, TYK2, PTGER4, HSD11B1, FGF1, EGFR, CPA1, SUMO1, CLDN4, PTPN6, ADRB2, RET, GYS1, NR1I2, PIK3CA, PIM1, GBA1, TGFB1, EIF6, ZHX2, AMY2A, CDC7, GDA, ADCY1, CCNC, ADRA1B, NOS2, MMP3, F10, CCNB3, IL6, APH1A, SULT1E1, FFAR1, VEGFA, CA4, MAOA, NCSTN, CCNE1, CDK1, PSENEN, CAT, MAP2K1, PDE5A, PGR, ADORA1, GJA1, NPEPPS, TK1, UPP1, FNTB, HSPA8, EIF3A, PREP, CDS1, GABRA3, HSD17B2, DRD5, MMP8, CXCL11, MMP1, ABCG2, CDKN1A, AKR1C1, KCNMA1, SLC6A5, CALM1, PTGER3, CALM2, GABBR2, CTRB1, PIK3CG, AR, REN, G6PD, CA12, NUF2, HK1, NR3C2, PLA2G4A, ABAT, APH1B, RASA1, PPARD, CCND1, CD81, DPP4, IMPDH2, CCL2, CDK2, BAX, SOAT2, BCL2L1, ILK, TEP1, EPHX1, GABRB3, ICAM1, BRAF, EPHB4, ADK, GABRA1, PRKCZ, JAK2, NCOA1, NPC1L1, FASLG, DIO1, APOB, HMGCR, AKR1B1, PTGS2, MGAM, ACAT2, GGH, PON1, PIK3CD, CCNE2, CASP7, PDE4D, ERN1, DUOX2, FABP4, SLC5A2, STAT1, FABP1, MB, ASF1A, NR3C1, P2RX3, SCD, FDFT1, IFNG, OPRM1, TYMP, MAPK8, TNF, PIM3, SIGMAR1, FLT4, IKBKB, DAO, PTPN2, IMPDH1, GSTM1, PIM2, PCOLCE, CA6, NAT1, HSF1, GLRA1, PLAT, HPRT1, CA9, CHRM2, APP, RUNX1T1, CCNB1, IGF2, MAP2, LRRK2, CASP8, MGA, AKR1C3, PSEN2, PTGER2, AKR1C4, HSD17B1, GAPDH, CSNK1D, CDK5, PDE10A, GSK3A, DCAF5, CDK5R1, HCAR2, E2F1, PRKDC, PTGFR, SOAT1, BRD4, RELA, SLC5A1, PER2, CYP51A1, ALOX5, RB1, BACE1, HTT, MET, HSPB1, CCN1, PPARA, POLA1, MCL1, KRIT1, MPO, ACHE, TREH, HSP90AA1, KCNH2, SLC22A6, SLPI, HAS2, MYC, ERBB3, LTB4R, CA5B, KDR, CA3, UGT1A1, F3, PLAU, CES2, SHBG, CCNA2, CDK8, ADRA1D, GABBR1, FNTA, FABP3, PFKFB3, ESR2, TERT, CCR1, PCNA, LDHA, PSMD3, TRAP1, WNT3A, CCNB2, CYP2A6, CTSD, MAOB, IL1A, CDC25B, PTPRF, PTGIR, DYRK1B, PLB1, SCN9A, ALPL, EPHB2, PIK3CB, XDH, MAPK10, PTGER1, HSD11B2, IL10, CHRNA2, RPS6KA3, PAK1, CSNK1A1, HK2, KMT5A, GRIA2, FGF2, TYR, NET1, PKIA, CFD, IRF1, TRAP, SOD1, THBD, PDE3A, CDA, PRKCA, MDM2, IL2, SIRT1, BAZ2A, NFE2L2, F12, GSR, MMP9, CA5A, JAK3, CHEK2, MXD3, ODC1, PPP3CA, MMP2, BIRC5, AHSA1, CCNA1, CD163, PRKCH, SLC6A4, FASN, PLA2G1B, DBF4, RUNX2, FABP5, P2RX7, HTR2B, AXL, BAD, SLC6A3, TIMP1, HTR6, INSR, ADORA2A, F2, PTGES, NR1I3, TNKS2, FOLH1, SCN5A, VCAM1, IL4, CASP9, SELE, ESRRG, DCTPP1, TUBB1, AKT1, MERTK, EGF, CXCL8, GABRG2, SIRT2, BCHE, NCF1, AKR1B10, E2F2, FTO, CYP3A4, CDK4, CNR2, PTGS1, IGFBP3, DRD1, TMIGD3, HPSE, PTGDR, GRK1, ADCY2, RXRA, ADIPOQ, TYRO3, MTOR, CD40LG, ELANE, OGA, CDK9, PTPN11, SERPINA6, GSTP1, MT-CO1, ATP12A, PTPN1, HMOX1, HEXB, ROS1, RASSF1, PPARG, ADORA2B, RORC, CES1, PIK3R1, AKR1C2, HTR2A, FLT3, KDM4C, LDLR, CHUK, MKNK1, MKNK2, OLR1, ADRA2A, SLC6A2

Column: medi-102-e34753-s004.xls-Sheet1-Unnamed_2; medi-102-e34753-s004.xls-Sheet1-Unnamed_4; medi-102-e34753-s004.xls-Sheet1-Unnamed_11; medi-102-e34753-s004.xls-Sheet1-Unnamed_12
Genes (181): DIO1, MAP2K1, GABRA5, OAT, MMP8, SLC6A4, FLT1, ACP1, APH1B, CA14, NTRK1, ROS1, VEGFA, TNKS, MMP9, CA6, GABRA1, PSEN1, TGFB1, TP53, MAPK3, TIMP1, KDM4C, IGFBP3, TYMP, RPS6KA3, GABRB2, ERBB3, EIF6, SLC16A1, MMP7, TERT, CASP3, ESR1, MMP1, IL6, CA7, PTGFR, PDE3A, DRD1, GSR, DYRK1A, AXL, NOS3, IMPDH1, MTOR, GABRA3, AR, MAPK1, PIK3R1, IMPDH2, SIGMAR1, GABRG2, IL1A, PIM1, KIT, SHBG, TYR, PIK3CA, BRD4, ERBB2, PIK3CB, IL1B, BAZ2B, PPARG, CALM2, TTR, ADCY1, REN, BAZ2A, PIK3CD, BACE1, PRKCA, PON1, PGR, FTO, GAPDH, PRKDC, RUNX2, ERN1, SPP1, RAF1, SELE, ABAT, FGF1, CDK5, FOS, NCOA6, HPRT1, NOS2, STAT1, TYRO3, F12, JAK2, GABRB3, NFE2L2, ADORA1, ADORA3, ESRRG, OGA, FUCA1, FDFT1, EGF, MTTP, PTPN11, MDM2, EGFR, CCNB2, JAK3, TYMS, PYGM, KCNMA1, ADIPOQ, ALK, MET, IL10, RXRA, ACHE, NUF2, MYC, IGF2, HIF1A, PLAT, ERG, HSP90AA1, RET, ICAM1, HTT, FASLG, GJA1, SCD, KDR, GSTM1, ALPL, CDK8, ODC1, ADORA2A, PTGDR, APP, CREBBP, CA4, TNF, PTPN1, MAPK8, DUOX2, STAT3, MERTK, CYP19A1, SOD1, FGF2, INSR, LIMK2, CCND1, MMP3, IL4, THBD, CDC7, GRK1, PIK3CG, PRKCZ, DYRK1B, CDK2, BRAF, CA1, IFNG, RUNX1T1, FAS, SREBF1, UGT1A1, GBA1, PTEN, CCL2, SLC6A5, SLC6A2, RASA1, HK1, RB1, NCF1, MMP2, MCL1, VCAM1

Column: medi-102-e34753-s005.xls-infromation_of_the_PPI_diagram-name; medi-102-e34753-s005.xls-infromation_of_the_PPI_diagram-shared_name
Genes (116): ICAM1, IL6, TYMS, MMP9, MAP2K1, INSR, ACHE, GJA1, FASLG, PSEN1, CCNB2, MMP7, IFNG, MCL1, RXRA, ALK, MMP3, TP53, PIK3CB, PTPN11, IL1B, PIK3CA, NCF1, PIK3R1, RB1, ADCY1, APH1B, ERBB3, RET, EGF, MDM2, FGF2, MAPK8, PTGDR, CALM2, EGFR, SREBF1, IGFBP3, FDFT1, HIF1A, NOS2, GSTM1, CDC7, PRKDC, HTT, NFE2L2, PTPN1, MTOR, PIK3CG, TNKS, KDR, JAK2, FGF1, VEGFA, FOS, MMP2, MAPK3, SELE, MMP1, APP, VCAM1, PRKCZ, SHBG, CCND1, ESR1, TNF, MET, BACE1, STAT3, BRAF, ERBB2, TTR, NCOA6, GAPDH, KIT, SPP1, CASP3, NTRK1, CDK8, RAF1, PTEN, RPS6KA3, HSP90AA1, TERT, RASA1, PGR, JAK3, IL10, CREBBP, TGFB1, PRKCA, TYMP, FAS, ERN1, BRD4, IL4, IGF2, NOS3, PIM1, PPARG, PIK3CD, RUNX2, MYC, CDK5, FLT1, SCD, NUF2, MAPK1, ADIPOQ, CDK2, CYP19A1, CCL2, AR, STAT1, TIMP1, IL1A

Column: medi-102-e34753-s002.xls-Sheet2-ABAT
Genes (490): CYP1A2, ODC1, IKBKB, CTSD, ESR2, PTPN2, CDK5, FLT1, HTR6, NTRK1, PLEC, PSENEN, CCNB2, CES2, TIMP1, CCN1, TGFB1, PYGM, CA14, IL6, KDR, CHRM4, PPARD, LDHA, PIM3, ADCY2, GABRA5, ADRA1D, PFKFB3, HPRT1, NOS2, PCNA, F10, SLC29A1, SLC6A2, ESR1, CNR2, MMP9, APH1A, GABBR1, RXRA, EGLN1, FUCA1, TOP2A, GSTM1, PTGER2, ROS1, AXL, JAK3, CA4, GSK3A, KMT5A, HEXA, NR3C1, ERG, FASLG, RPS6KA3, TRAP, MMP7, CDK2, KIT, EGF, IFNG, CDK5R1, TUBB1, KCNH2, FAAH, XDH, KCNK3, SPP1, CALM2, ATP12A, ELANE, PTGER3, MCL1, CDK1, PAK1, PTGS1, FASN, GABRB2, RB1, GSR, FNTA, MMP2, CA9, HCAR2, KRIT1, SHBG, CCL2, GRK1, PRKCA, AKR1C4, DYRK1A, RELA, NMT1, CDC7, MT-CO1, NAT1, SERPINA6, PSEN2, MAPK8, CYP19A1, CDK9, PLAU, TRAP1, FGF2, PYGL, NPC1L1, ADH1C, PDE3A, GSK3B, CDA, ZHX2, PRKACA, MAPK14, IL1B, GBA1, TYMP, PTGER1, HEXB, CA1, DIO1, SIRT2, NQO2, AHR, UPP1, CA3, PTPRF, MAOB, TTR, PLB1, CHEK1, ADA, IGF2, PER2, SUMO1, EIF3A, NKX3-1, HSPB1, GABBR2, PKIA, CA13, TERT, ALPL, NR3C2, SERPINE1, POLA1, KDM4C, HMOX1, RUNX1T1, ACP1, IRF1, BCHE, FLT4, GAPDH, ADIPOQ, PIK3CB, AKR1C2, COL1A1, THBD, FKBP1A, PTPN1, CYP1A1, TYK2, STAT1, PPP3CA, RET, REN, MAPK1, COL3A1, GLRA1, ACACA, CSNK1A1, HTT, PTGER4, MAOA, SOAT1, NR1I2, SLC6A5, NR1H3, CA5A, CCNA1, RUNX2, CALM1, HIF1A, CASP3, AKR1B10, TLR4, ACAT1, ADORA1, PRKCB, MGAM, PIK3CD, CCNE2, IMPDH2, ADRA1A, E2F2, GABRA1, P2RX7, PTGFR, CREB1, PTPN11, TP53, NCOA6, TYRO3, TYR, MT-CO2, NOS3, F2R, IL1A, CXCL8, PLA2G1B, CXCR2, CA7, BRAF, FDFT1, PTGES, CYP2A6, DCTPP1, CHRM5, MAPK10, MKNK1, PIM1, CHEK2, CCNB3, BAX, MXD3, SLC6A3, TNF, SLC16A1, FGF1, KDM1A, CPA1, CASP7, MERTK, DUOX2, ERBB3, IGFBP3, ADRA1B, AKT1, TMIGD3, MYC, EGFR, CD40LG, EPHB2, BAZ2A, CD163, TNKS, PDE4D, ACP3, PGR, PTGIR, ALK, ERN1, AKR1C3, PIM2, GABRB3, GABRA2, OAT, CA12, SIGMAR1, IL4, NR1I3, NFKBIA, PRKDC, PLAT, SOAT2, FNTB, E2F1, RAF1, HK2, MTOR, FABP1, FTO, CA2, CHRM3, NET1, DRD5, CES1, AKR1C1, CYP51A1, HTR2B, CYP1B1, PPARG, PIK3CG, IL2, CHRNA7, TEP1, VEGFA, CHRM1, CHUK, HSF1, MAP2, CAT, IL10, POR, PTEN, ADORA2B, AR, FABP3, BCL2L1, MKNK2, INSR, TREH, EPHX1, NPEPPS, FABP4, CCR1, SCD, SLPI, LDLR, RASSF1, MTTP, MGA, SELE, STAT3, FOLH1, GSTP1, CYP3A4, FABP5, ICAM1, F3, ILK, CSNK1D, ADRA2A, APP, FLT3, ADRB2, ADORA3, EIF6, CDC25A, PSEN1, MAPK3, PDE5A, KCNMA1, GSTM2, SULT1E1, DRD1, PCOLCE, RORA, CFD, PLA2G4A, CREBBP, P2RX3, CDKN2A, GJA1, OPRM1, SLC5A1, ACHE, NAALAD2, CASP8, CHRM2, CD81, CDK4, LCK, JAK2, FFAR1, VCAM1, DCAF5, SOD1, NCF1, NCOA1, CCNE1, PIK3CA, SREBF1, HTR2A, MMP3, GDA, LTA4H, CXCL11, ALOX15, GGH, CCNT1, MAP2K1, SLC2A4, LTB4R, PPARA, PDE10A, PON1, CASP9, PSMD3, FOS, IMPDH1, ESRRG, CRP, PTGDR, F12, BRD4, ADCY1, G6PD, CDK8, CTRB1, BAZ2B, PARP1, APH1B, MB, DPP4, PTGS2, PREP, BIRC5, ALOX5AP, ALOX5, HAS2, HSD11B2, ABCG2, TYMS, TOP1, GABRA3, ADRB1, HSPA8, DAO, CCNC, CDS1, NFE2L2, DBF4, TK1, UGT1A1, SIRT1, CA5B, SCN9A, CLDN4, ABAT, CCNA2, F2, HK1, RORC, ERBB2, SLC22A6, CCND1, HSD17B1, DYRK1B, SLC6A4, CCNB1, ACAT2, CA6, GRIA2, CXCL10, SLC5A2, PIK3R1, NQO1, ADK, HSD17B2, SRD5A2, RASA1, NUF2, MMP1, ADORA2A, GYS1, BAD, HSD11B1, HSP90AA1, CAV1, WNT3A, ASF1A, PRKCH, MPO, BCL2, PRKCZ, HSP90AB1, GOT1, CYP17A1, F7, BACE1, NCSTN, MET, EPHB4, CHRNA2, GABRG2, ABCC1, CDC25B, CDKN1A, OLR1, AMY2A, MDM2, APOB, OGA, MMP8, SCN5A, AKR1B1, PTPN6, AHSA1, POLB, HMGCR, FAS, TNKS2, LIMK2, HPSE, SREBF2, ELK1, LRRK2

Column: medi-102-e34753-s002.xls-Sheet3-NOS2
Genes (480): CASP7, KCNK3, HAS2, POR, HK2, ALOX15, BRAF, MGA, DBF4, STAT3, PDE5A, CREBBP, UPP1, HTR6, CSNK1D, DUOX2, PIM3, PTGDR, PTGS1, CCNB2, SCN5A, SRD5A2, PRKCZ, PRKCH, CA3, RB1, COL1A1, CA14, FABP4, CDK4, IL6, TNKS, CHUK, PSEN1, IFNG, HSP90AA1, SLC2A4, PYGL, BCHE, PREP, CAT, KRIT1, PTGFR, XDH, F2R, HSD11B2, OLR1, HEXA, ADK, ASF1A, APP, ACAT1, ESRRG, EIF3A, CYP19A1, DYRK1B, CDK1, CYP17A1, GABBR1, ACP3, MT-CO1, CCL2, NCOA6, SIRT2, CA2, IL1A, KMT5A, ERG, PDE10A, TIMP1, PIM2, CHRNA7, PTGER4, ILK, HTT, FDFT1, E2F1, CDKN1A, TTR, NFE2L2, NOS3, PIK3CG, CYP51A1, P2RX7, MAPK10, OPRM1, ADRA1B, FLT3, SREBF2, NAT1, PLB1, SCD, F7, E2F2, PTPN6, NPEPPS, SLPI, DCAF5, APH1A, HEXB, GABRB2, NMT1, PSENEN, AKT1, HTR2A, ADRB2, HSD17B2, CDK5R1, BRD4, KDM4C, F3, SLC5A1, PRKACA, BAZ2B, PIK3CD, F10, CD163, F12, IGF2, HMOX1, SLC16A1, CALM1, FTO, MMP7, POLA1, ADORA2A, MAPK1, GABRA3, AHSA1, RAF1, MMP9, MTTP, GSK3A, CYP2A6, TYR, ELANE, TNF, CA1, MMP1, WNT3A, HSD11B1, FLT1, GSTP1, CYP1B1, NUF2, BAZ2A, AKR1C1, CASP9, HSPB1, CXCL11, MAPK3, APOB, PTGIR, ADRA1A, CA5B, MB, HPSE, PIK3CB, HCAR2, ALK, TMIGD3, CALM2, ADCY2, CDK8, ADIPOQ, FAS, SREBF1, IL4, NKX3-1, ADRA1D, NPC1L1, AHR, PCOLCE, EPHX1, CREB1, CA12, AXL, HTR2B, NR3C1, CA7, PTPN1, CCN1, GABBR2, CHRM5, PRKCB, CHRM4, PIK3CA, AKR1C4, CXCL8, SIGMAR1, PTGER1, PLEC, MMP2, PLA2G1B, GAPDH, CPA1, MAPK14, MAPK8, TK1, SELE, GABRG2, SERPINE1, CCNE2, LDHA, RXRA, MTOR, SOD1, NR1H3, CCR1, NTRK1, GRIA2, MMP3, IL1B, CCNT1, PTPN11, LTA4H, ACHE, CHRM2, TYMS, HSF1, SOAT2, LRRK2, AKR1B1, SLC6A4, PLAU, PYGM, CCNB1, CDC25B, PARP1, FABP5, GABRA5, CHRM1, PAK1, PPP3CA, LTB4R, CASP8, CLDN4, HMGCR, GSR, EPHB2, VEGFA, EGF, MGAM, ALOX5AP, CSNK1A1, MAP2, NFKBIA, PDE3A, CDC25A, MCL1, ADORA3, CDS1, ADORA2B, NCF1, CYP1A1, GOT1, OGA, SUMO1, MET, SLC29A1, PTEN, GJA1, GDA, ADA, PTGER3, CNR2, CHRM3, CHEK2, RASA1, ELK1, NQO2, DPP4, IKBKB, CHEK1, FFAR1, ALPL, GSTM1, PTGER2, TOP2A, ERBB3, EGFR, CCNC, RORC, CCNB3, UGT1A1, DYRK1A, AKR1C2, CA9, NCSTN, CTRB1, KDR, CTSD, KIT, MMP8, BCL2L1, MPO, MERTK, CA13, CDK9, TUBB1, ESR2, FLT4, PFKFB3, GLRA1, ODC1, AKR1B10, DCTPP1, RUNX2, CA4, IMPDH2, FASN, PLAT, PRKCA, CA6, BAX, CASP3, SCN9A, THBD, INSR, AR, FNTB, TP53, VCAM1, CDK2, SLC6A5, FAAH, BIRC5, NR3C2, TNKS2, ADH1C, ACACA, CFD, CRP, SOAT1, FGF1, PIM1, CD40LG, ALOX5, PGR, ADORA1, FKBP1A, ADCY1, PTGS2, FOLH1, PTPN2, TYMP, ICAM1, PLA2G4A, GRK1, ADRB1, PSEN2, TERT, GABRB3, PRKDC, CXCL10, BAD, CDKN2A, ACP1, OAT, AKR1C3, EGLN1, REN, ABAT, BACE1, CYP1A2, PON1, RET, TYK2, APH1B, PSMD3, MKNK2, CA5A, CES2, KCNMA1, ERBB2, RUNX1T1, GSTM2, ATP12A, COL3A1, HSP90AB1, DRD1, MDM2, LCK, NR1I2, DRD5, NQO1, CDA, KCNH2, CDC7, CYP3A4, CXCR2, SLC22A6, CHRNA2, LDLR, KDM1A, TLR4, CD81, PKIA, FNTA, IL10, FABP3, PPARG, GBA1, IGFBP3, RELA, MT-CO2, DAO, PDE4D, ESR1, ERN1, SLC6A3, TGFB1, IMPDH1, HSPA8, HK1, PTGES, ZHX2, FUCA1, GABRA2, NR1I3, CDK5, SLC6A2, EIF6, RORA, SERPINA6, CCNE1, FGF2, EPHB4, MYC, SULT1E1, MKNK1, HSD17B1, TOP1, SIRT1, CES1, FASLG, HIF1A, CCNA1, PCNA, SPP1, JAK3, PPARA, MAP2K1, NET1, P2RX3, ABCG2, GABRA1, PIK3R1, MAOA, FABP1, TYRO3, PTPRF, PPARD, IRF1, ABCC1, G6PD, STAT1, PER2, CCNA2, RASSF1, RPS6KA3, CAV1, MAOB, TRAP1, GYS1, GSK3B, JAK2, SLC5A2, CCND1, NCOA1, F2, LIMK2, ADRA2A, SHBG, DIO1, IL2, BCL2, FOS, POLB, ROS1

Column: medi-102-e34753-s006.xls-PPI_of_myopia_targets-Unnamed_1
Genes (52): SV2C, PPP1R3A, TM6SF2, ADRA1B, MYOM1, KIAA0408, CDA, C1QA, CSF2RB, GATA3, GPR15, ITGAM, IRF8, FOXN1, GNG13, F2, IFNA1, HAAO, PDE9A, MCAM, MC4R, GPR45, GPR17, SCN4A, SERPINC1, NEURL1, POU4F3, CR2, MYO18B, SOX4, CASQ2, HS3ST5, SERPINB2, GNAT2, COLEC11, RGS22, CDK5R2, CLEC4E, OR2F2, MYL11, KCNJ12, PLN, CARD9, APOC3, TNNT1, MYH8, GPR62, A1CF, IFNK, ACOD1, IGLL5, MYO3B
